Source: Rummagene, which extracts columns of genes from supplementary tables. Genes are given as human symbols even where the study used another organism, and not in the table's order.

Genes (30): AKAP7, CCL8, CMPK2, CYSLTR1, DDX60, DHX58, EPSTI1, HERC5, HERC6, HES4, IFI27, IFI44, IFI44L, IFI6, IFIT1, IFIT2, IFIT3, IFIT5, ISG15, LAG3, LAMP3, MT1A, MT2A, OAS1, OAS2, OAS3, OASL, OTOF, RIN2, RSAD2
Column: NIHMS77136-supplement-Supplementary_tables.pdf-0-Symbol
Caption: GO term ‘response to virus’ were typical of cases with milder disease (Fig. 3a; **Supplementary Table 1**)

Genes (6): SLFN5, SPATS2L, TNRC6A, USP18, XAF1, ZNF684
Column: NIHMS77136-supplement-Supplementary_tables.pdf-1-RTP4
Caption: GO term ‘response to virus’ were typical of cases with milder disease (Fig. 3a; **Supplementary Table 1**)

Genes (35): ABCA13, ANKRD34B, ARG1, ASPM, ATP9A, AURKA, AZU1, BEX1, BMX, BPI, CA4, CD177, CD24, CDC20, CDCA5, CEACAM6, CEACAM8, CEBPE, CEP55, CITED4, COL17A1, CRACR2B, CTSG, DACH1, DEFA1, DEFA1B, DEFA3, DEFA4, DENND2C, DHCR7, ELANE, EXOSC4, FAM89A, MCEMP1, RFLNB
Column: NIHMS77136-supplement-Supplementary_tables.pdf-2-Symbol
Caption: GO term ‘response to virus’ were typical of cases with milder disease (Fig. 3a; **Supplementary Table 1**)

Genes (25): GPR84, GRB10, HP, IL1R2, KRTAP19-6, LCN2, LTF, MAFG, MAOA, MMP8, MMP9, MPO, MS4A3, MUC1, OLAH, OLFM4, OLR1, OPLAH, ORM1, ORM2, PCOLCE2, PFKFB2, PGLYRP1, PKM, SLC51A
Column: NIHMS77136-supplement-Supplementary_tables.pdf-3-FKBP9L
Caption: GO term ‘response to virus’ were typical of cases with milder disease (Fig. 3a; **Supplementary Table 1**)

Genes (22): PRG2, PRTN3, RETN, RNASE3, SCD, SFXN5, SLC26A6, SLC2A11, SLC2A5, SLPI, SPDYE1, TACSTD2, TCN1, TDRD9, TFF3, TK1, TOP2A, UGCG, UPB1, VAT1, VSTM1, ZDHHC19
Column: NIHMS77136-supplement-Supplementary_tables.pdf-4-PRC1
Caption: GO term ‘response to virus’ were typical of cases with milder disease (Fig. 3a; **Supplementary Table 1**)

Paper: PMC5985949
